Paper: PMC7549749
Source: Rummagene, which extracts columns of genes from supplementary tables. Genes are given as human symbols even where the study used another organism, and not in the table's order.

Column: KTIB_8_1748459.nxml--18sRNA
Caption: mucins, and aquaporins. Epithelial–mesenchymal transition markers, cornification proteins, and cytokeratin were verified as well. **Table 1**  Overview of targets expressed by both the TR146 cell line and the biopsy samples upon PCR or real-time PCR showing nine different categories of markers. Abbreviations are explained below the table (all biopsy samples additionally expressed tight junction protein CLDN5, 5 out of 8 samples expressed MUC19)CLDN6CLDN10 tvbCLDN14CLDN18 tv2bJAM-3MRP4 (ABCC4)LAT1 (SLC5A7)fibronectinCK10CK18AQP9MUC3AMUC15 tv2MUC21
Genes (13): AQP1, AQP10, CLDN1, CLDN11, CLDN15, CLDN20, CLDN7, FLG, KRT19, MUC16, MUC4, OCA2, TJP1

Column: KTIB_8_1748459.nxml--PPIA
Genes (11): AQP11, AQP3, CLDN16, CLDN2, CLDN22, CLDN8, IVL, KRT4, MARVELD2, MCAM, MUC7

Column: KTIB_8_1748459.nxml--GAPDH
Genes (13): AQP4, CLDN17, CLDN24, CLDN3, CLDN9, KRT14, KRT5, LORICRIN, LRP1, MUC13, MUC19, TJP3, VIM

Column: KTIB_8_1748459.nxml--B2M
Genes (8): AQP9, CLDN14, CLDN6, FN1, JAM3, KRT10, MUC21, MUC3A
